Paper: PMC5294481
Source: Rummagene, which extracts columns of genes from supplementary tables. Genes are given as human symbols even where the study used another organism, and not in the table's order.

Column: bjc2016424a.nxml--Genes
Caption: The effects of trabectedin on JMML malignant cells are shown in **Table 3**  Effect of trabectedin on the expression profile of selected genes in JMML cellsMAPK3MAPK1BMP4CDKN1AARHGAP10ARHGAP26SRGAP2VAV-3
Genes (8): ARHGAP10, ARHGAP26, BMP4, CDKN1A, MAPK1, MAPK3, SRGAP2, VAV3
